Paper: PMC9088121
Gene lists read by software from the paper's tables and supplementary files (Rummagene). Names were converted to human gene symbols, whatever the organism studied; row order is not kept.

Column: 13000_2022_Article_1223.nxml--Gene
Caption: Thirty genes were differentially expressed in paired samples (Table **3**)  Genes associated with neuroendocrine differentiation that showed differential expression in neuroendocrine positive areas in basaloid squamous cell carcinoma samplesUnder-expressed genesNOTCH pathway genesNOTCH2SCLC associated genesADNPEP300KIF1ARBL2PTENMED13LMDM2CREBBPOther neuroendocrine genesINAMAD2L1IGF1ROver-expressed genesDLK1NCAM1ASCL1CHGBNOTCH3HEY1TP73MCM4CADM1EEF1A2SSTBARX1CEACAM5SCGB3A1CALML3TMSB15APRAMEGNG4
Genes (30): ADNP, ASCL1, BARX1, CADM1, CALML3, CEACAM5, CHGB, CREBBP, DLK1, EEF1A2, EP300, GNG4, HEY1, IGF1R, INA, KIF1A, MAD2L1, MCM4, MDM2, MED13L, NCAM1, NOTCH2, NOTCH3, PRAME, PTEN, RBL2, SCGB3A1, SST, TMSB15A, TP73
